Paper: PMC12650544
Gene lists read by software from the paper's tables and supplementary files (Rummagene). Names were converted to human gene symbols, whatever the organism studied; row order is not kept.

Column: biomedicines-13-02715.nxml-Table_2-Gene
Genes (13): RABEP1, FLNA, PIK3CA, H3-3A, GRM3, EGFR, TP53, PIK3R1, DCAF12L2, PDGFRA, JAK2, PTEN, ATRX
